Paper: PMC13683357 (part 1 of 2)
Source: Rummagene, which extracts columns of genes from supplementary tables. Genes are given as human symbols even where the study used another organism, and not in the table's order.

Column: 41467_2026_77910_MOESM4_ESM.xlsx-Post-ovulatory-aging_genes-Human
Genes (784): PPT2 GSTO2 RAMAC FTH1 PTPN21 GMFB GPX1 PRAMEF4 NDEL1 EFCAB12 PRDX4 SKAP1 GDA THUMPD1 SLC25A15 GUK1 EIF3H ZNF560 CETN3 UBQLN4 FLRT3 SERPINB12 PRAMEF33 TNPO1 SENP8 LRRC17 KRT33A HORMAD1 RAB4A TBC1D1 PRAMEF26 CYRIA DSTN KIF20A MRPL57 EED UQCR10 UBE2V2 COMMD3 MRPS7 KLHL18 ACY1 TARDBP ATIC OXSR1 GLRX SIN3A DNAJB4 ATP9A CTBP2 C8B MRPL40 PDIA6 ESYT2 RPS6KA6 CCDC73 ABI1 PRAMEF11 SRP72 RNF126 DHODH PSG5 ZNF763 PDCL3 DCAF8L2 PPEF2 CMC1 PRDM9 CEACAM6 RRAGC DNAJB1 DCP1A MANF NPRL2 CTNNB1 PLAC8 TM9SF3 POLR2D AGO1 GPN2 CEACAM3 BTG3 CCDC186 NME1 PRAMEF1 SIAH1 ZNF695 DBI SPR RMDN3 RAP2C CAND1 ZNF845 DDX17 ATP6V0A2 TIMM17A KBTBD8 ZFP91 PRAMEF25 WDR26 GAS2L3 NDUFV2 ADCY2 CCNB1 MAPRE2 WEE2 LHX8 DCLK2 RALY ERLIN2 DNAAF5 SLC25A20 GSTK1 CAMK2G SLC12A6 ASF1A PRPF8 ATP6V0C SUPT4H1 ACCS DCUN1D5 CALU PAN3 CSNK2A3 ZBTB45 STRAP AVEN TAMM41 MBTD1 UBE4B PCID2 TSNAX IQGAP2 NAA40 UBE2L5 TMEM71 ENY2 ZNF20 FAM9A UMPS POLB VPS29 CHP1 BORA PSD ZKSCAN5 ZNF85 TH CEACAM1 BIK AKR1A1 SNRNP40 LYN HNRNPAB DHX16 RCC2 KCTD10 PDIA4 RPEL1 RAMACL ZNF682 IVD ZNF705D MOCS2 CLPP ARL1 PSG2 PTMA ZNF736 CSNK2A1 EMC7 SKIC8 HNRNPCL2 ANP32E NAE1 FASTKD2 MAD2L1 KNSTRN POR SCYL2 SETSIP SCO1 ERN1 CWC25 FIS1 SMCO4 SFTA2 GLO1 USP28 RBBP9 TALDO1 RAP1B VDAC2 BCAR3 PRAMEF19 PTGES2 MECR DHFR2 PHF11 KRABD4 GDPD3 UBE2Z AURKA ZNF681 TAX1BP3 TBCC PRPF40A GLUD1 FPGS WDR48 MYL12B CMBL SYN1 KIZ TKTL2 ERP29 ZNF124 HIBADH BTBD10 ST20-MTHFS CDT1 ZNF705A MAVS CTNND1 AP2S1 ZNF891 UBA3 SYTL4 MS4A6E GALM OSBPL10 CAPZA2 PTCD1 BTF3 RRM1 ORC1 CEACAM8 HNRNPC PRAMEF10 ZDHHC6 NGF RPP25L ENPP6 PTER TUSC3 CMTM2 PHB1 TRIM28 GGA3 FABP5 HES6 TCEA1 DUSP14 ABHD11 RBM12 NPC1 ATP5MF ZNF496 MRPL16 GAPDH SLC3A2 GINS4 RBBP7 PARD3 GART ZNF724 MTDH LSM7 ABCB9 ITSN2 RIDA COX5B MRPL48 NHEJ1 PFDN6 DHFR STARD7 TRIM27 ASRGL1 CSNK2B ZC3H18 NIPSNAP1 GZF1 TRIM22 TRIM11 HRAS DLD CEACAM7 PRPS2 TIGAR EXOSC6 FGF8 DENR CMPK2 NECAB2 ATL2 ELOF1 RAC3 NUP37 XAF1 ABHD14A-ACY1 CIAPIN1 COPE ATP6V0D1 CEACAM5 RAVER1 MAPK9 TMEM222 ZNF727 PTRHD1 SH3BGRL3 SPTAN1 PSG3 SPTBN1 PRAMEF5 BRAP PRAMEF12 PRPF6 IPO8 FAM177A1 MAGEA10 UCHL3 PPP1CB IDI1 ATP5MF-PTCD1 SLC30A3 PIN4 SLC6A7 PRDX1 ODR4 PPIF SH3BGRL2 CRK SOD1 GNB1 STT3A UPF2 ASH1L SQLE WFS1 HADH VTI1B LRRC40 PPIL1 LRRC57 XRCC2 GTF2A2 GRHPR AKIP1 CRIPT OSBPL9 NUDT3 MS4A6A STX8 CHST7 GPX4 NUP35 NDUFB2 NUDT21 CBX2 TCEAL8 PRAMEF13 EIF4A2 SMU1 POLR2I TRAPPC6B PSG9 FAM229B YWHAG SMARCA5 CCDC88B COX6A1 SLC25A3 PPID USP48 ATP5F1A CAPRIN1 LY6E FNTA DNAJC17 RPE NPTN BRAF DDX5 ENOPH1 FIZ1 TRA2A PRAMEF14 COL3A1 DDB1 IFITM2 GLUD2 OGT SUPV3L1 WDR5 CPNE3 FAM9B RSBN1 UBE2H ZNF69 ZNF556 ZNF678 C2orf42 ACCSL SIRT4 EPHX2 NUMA1 UQCC2 CTDP1 AMPD2 PSG6 ARCN1 CERS6 MYOZ3 C2CD5 IFITM3 PARK7 UBE2I LSM2 CCNDBP1 SEC16A SSNA1 NXN PAPSS1 CDR2 FBXL17 MDH2 ASNSD1 ZDHHC24 HACE1 FAM3C ARPC3 CDC42EP2 GNA11 UAP1L1 RPAP2 ACOT7 PCBD1 SLC23A2 STOML2 NCSTN MON1B SDHB GNG10 RAB5IF SET DIRAS2 TBC1D15 GABARAPL2 PRAMEF2 LLGL1 CD9 SH3GL2 PPP1R16B ZNF749 ZNF669 SHOC1 OARD1 CTNNA1 TIMM8A PSME4 CIT MEAK7 PRDX2 NHS ZNF440 NIT2 PRAMEF9 SOD2 ADA LAMTOR2 GCNT4 ACSS2 UBP1 NGDN KIF11 MRPS25 IREB2 HNRNPCL1 MCM7 CYB5A SEBOX CYCS MYO9B MIPEP REPS1 PACSIN2 AP3B1 HDHD3 ACTR1A ESD ELOVL1 PRAMEF18 WDR20 SS18L2 IFRD1 OTUB2 VMA22 ARHGAP1 CRKL MAT1A POFUT4 SNAPIN SDHA EWSR1 SUCLG2 PREB UBE2K PIGT CHD4 A1BG HNRNPCL4 TIAM1 DCLRE1A SRSF7 ACAT1 PCYT1B ETF1 PHF7 ABCC1 POLE3 BAIAP2L1 RNF185 PSG4 PFDN5 AKR1B1 NFYC SELENOW NXF1 STRN LAMTOR3 LSM6 VAMP8 PAN2 MAD2L2 ERLIN1 SPINK2 MOSPD1 PITHD1 PPP6R3 ABHD16A U2AF1L4 BCL7C BIN2 BTBD8 CDK14 PPIH MTMR4 LLGL2 AGR3 AGK PTPDC1 HNRNPK KERA EMC2 LUC7L3 ZNF491 IFITM1 VTA1 WDR47 ELP5 PRAMEF8 CUTC NEDD4L ACOT4 UBQLN1 C18orf32 GGPS1 MTHFD2 MAT2A ABHD12 LIN7C NGLY1 MSH2 OSBP RTRAF RAB3D DTX2 PARL COPZ2 SRM POLR2G EFCAB3 TRPC4AP FCHO2 CISD1 PRPSAP1 PHF5A MAPRE1 OLA1 PSG8 CRYL1 NAP1L1 SNRPA AMPD3 TCL1B CALB1 NHLRC2 USP46 TMEM245 MSRA ZBTB32 RAB18 MTMR2 HNRNPL SRSF3 GPR107 FAM9C GEMIN7 KIF17 PRAMEF27 CMC4 PRAMEF20 FKBP9 DNAJC8 CISD2 PLD1 CCT7 UBE2N MCM5 SLC25A14 ZNF337 GMNN PCBD2 RSU1 PSMB1 STARD13 POC1A PHF23 FUS TPR IMP4 CDCA5 SUMO1 HPF1 LSP1 ZNF674 HNRNPCL3 STK11 AGPAT2 MED20 STBD1 MIX23 CD5 ALDOA SFXN4 CALR MRRF DCTPP1 LACTB2 CCDC27 TRMT11 PCGF3 FAM32A MAEL PGRMC2 H2BC1 VPS4B TYW2 AFAP1L2 ACO2 MEA1 ZNF555 TOP3A LIG4 LONP2 HMGN1 EIF2S1 HIGD1A SEPHS2 MINPP1 PGK1 CSNK2A2 MARK2 ALDH5A1 CDH1 NFATC1 MSH6 SAMHD1 AFG1L RRM2 KHDC4 TET3 UQCRB COPG2 OPTN JADE2 CRABP2 ZNF705B ZNF705G XTBD1 RACGAP1 UBE2NL VDAC1 SMAP2 LRRFIP1 ZNF439 RBX1 PSMG4 ANAPC15 ELF3 GRPEL1 RAB35 SNRPG PDXP TXN2 PSG1 COX7A2 CEACAM4 GCH1 TWF2 MAP4K5 APIP PIN1 TENT5D HAGH MTHFS ZNF554 DCAF8L1 WAPL CDC34 PSG11 PPA1 POP7 DGUOK PRAMEF6 NLN APAF1 NACA PNPO FBXO11 DAGLB PTP4A1 SNAI3 POLR2H EXOC1 FBP2 QDPR ADM2 NCEH1 HCCS GNG3 PCNA PPP6C PRAMEF17 CIBAR1 LAMC2 MLF2 RPN2 PRAMEF15 ZNF212 ATP5F1E MRPL13 FARSB RRAS2 CRYZ GSTP1 PDE6G PTBP1 RFC3 MOB4 U2AF2 NUBP2 TMEM60 CENPE COX5A MTPN SNRPD3 GLOD4 SMURF1 PARP12 EIF2AK4 CDK20 YPEL5 ARG2 PAIP2B PSMB3 RRM2B LAMTOR4 CCDC69 PRAMEF7 NFIL3 UBE2Q2 DIPK2A

Column: 41467_2026_77910_MOESM4_ESM.xlsx-Post-ovulatory-aging_genes-Unnamed_8
Genes (734): CAPRIN2 TEP1 ABHD13 CHORDC1 TMED7-TICAM2 ANXA5 DNAJB11 SARAF POLD1 KPNA2 TRMT10C RNF114 EPS15L1 OOSP2 SLC35B3 ATP6V1G1 GALNT1 SERPINE2 SEMA6D COL6A6 NUBP2 RIDA CTBS SUN1 PELI1 TMED7 PSMD9 H4C8 IL1RAP NDUFA1 PDIA6 CHMP4B UBE2G1 PTPN18 NASP ARID5B CD300C RNF141 SF3A3 SC5D B3GALNT1 TMEM209 PRR14 PAK2 NDFIP1 ARSB FAM114A2 BTLA GSPT1 ATG16L1 PARD6G GPCPD1 EIF2S2 PRAMEF7 PXDN DRAM2 CEP44 NAP1L3 TUBB2A MCFD2 C1GALT1C1 DCTN2 CST3 RABGGTB PEX26 RNF5 LAMTOR1 RDX EIF4E1B EIF4A2 TM9SF2 RIMKLA DPYS NOLC1 YTHDF2 TUBB6 SIAH1 CCNB1IP1 GCLM MRPS31 LEO1 SLC39A9 DIP2B KTN1 PRAMEF20 NUP205 EIF3C TM9SF3 PRAMEF8 PSMA5 LPIN2 ARL17B MFN1 PDE6B SNX14 ELMOD2 BLVRA PRAMEF17 SFR1 SELENOT ZAR1 ALDH1A2 PRAMEF33 GINS3 MAP2K2 RXYLT1 COX6A1 TRIM35 LAMP1 TLN2 ECT2 NDUFS6 NAA38 TMEM131L COX6B1 H2AC1 PRAMEF12 RNF139 PRAMEF13 ARPC1B SRSF6 TTK WNK2 SUSD6 H3-3A SEMA4D FBXO30 RPRD2 KIF4A OOEP RPS6KA3 TIMM44 TP53INP2 DEPDC7 EFNA1 RPL29 PSMB2 SEC22A CHMP5 GDF9 SERPINC1 STEAP4 VWA2 UQCRC2 SSB ZBTB21 HYPK CMTM6 GCLC LIN52 HEATR1 PRAMEF26 UBXN1 KLHL18 AAMDC DNAJC10 PRAMEF1 SLC12A5 NDUFA11 TXNDC12 SLCO4C1 FAM216A ADGRB3 RDH12 NLRP5 PACS1 LEPROT RNF6 INTS9 PDXDC1 SORBS1 SUMO2 CCNYL1 TACC3 TMTC3 ECPAS PAPOLA ADAM9 CERS2 SLC16A12 TSPAN12 STT3A DCAF7 MTX2 NFS1 CGGBP1 ACSL4 CKS2 SNX13 EIF3A PLA2G12A GTF2A1L CDV3 PRAMEF10 RPL11 SACK1D GSPT2 LRPAP1 JAG1 CSTF2T EIF1AX EIF3G PDCL3 YBX2 DCAF12 TADA2A COG6 SLC16A10 EDAR TBC1D14 EHD3 FXR1 ETFA ATP1A1 SIRT3 HAT1 SNX25 DDX19B MAPK8 ESRP1 UBC MRPL22 CORO7 ACVR1B CARMIL1 LMTK2 HMGB2 DGKE CIART HILPDA CATSPERE WNK1 DNAJB6 IGF2BP2 POLR2D GLTP APC DSE ALG10 RABAC1 THRAP3 SPTLC1 BICD2 PSMD11 SMOC2 CLTA TDRD1 SELENOI FPGS DCLRE1A HACD2 SIRT1 ENPP5 STAU1 CCT5 CELF1 SAMD8 FGFR2 SNX3 TMEM128 SWT1 ANKIB1 USO1 CKAP2 MED10 ARL3 DERA FBXW12 UTP4 SPCS2 GOLGA7 RPL7A REEP5 CALU FIRRM GLCE STRIP1 ELOVL5 EIF3CL SLCO1A2 MLX LMAN1 SETSIP FMN2 PPP1R12A TRAP1 CD226 FXR2 HSPA8 SLC35F5 DBT PSMC4 CDC26 COXFA4 GLRB ICMT CDC27 TMEM68 PDCD2L STIM2 COBLL1 AASS CIP2A AIP COQ7 HMGCR NUSAP1 PLAT ZNF606 KDM8 RNF130 ABCG1 NALF1 PRAMEF4 CDH1 PRAMEF14 IL1R1 MRPL39 YBX3 NDFIP2 EIF4ENIF1 ISCU GPR180 SF3B5 ATP6V1B2 UBA2 EMB CYP4V2 PACSIN2 IGF2R TMEM50B PRAMEF5 FAT1 GULP1 MANF CNIH4 NUDT4B CHMP2A BTBD1 BTG1 SRP9 CORO7-PAM16 FSTL5 GXYLT1 SDHAF4 GJA4 KRT10 TEX2 NONO CLINT1 RPS25 PSMB1 CDK5RAP3 IGF2BP3 PPT1 POGLUT2 RABGAP1L MRPL9 FBXW7 ADPGK RPL3 VAPA KCTD3 OGDH AP1B1 PLPP5 GRPEL1 DCAF8 HOOK1 MFF WDHD1 TXNDC5 DPPA3 ABL1 RPL19 SHCBP1 GTSE1 UBXN4 DNAH8 ATP6AP1 CD160 EDEM3 CEMIP2 TUBB2B SERPINI1 KIF2A PUF60 ATXN2L CHMP1A RAB35 PDCD5 RAB3GAP1 CARHSP1 H2BC6 PIK3AP1 GCC2 ZP3 DAG1 POR LAMB1 FOXRED2 UBE2T TACC2 NUP133 RELCH SLC35A1 RSL24D1 BCAP31 UQCR11 DYNLT1 TRAPPC6A SACK1G BIN2 TPD52 SLC33A1 PRAMEF27 NELFA TRIM36 FHIP1A ATP11C ERBB4 RPL4 FMNL3 POMZP3 JKAMP DIPK2A CD55 NPC1 TUBB ARPC5 UBAP2 FAM120A KANTR PTTG1IP TXNDC2 PRAMEF18 EIF4E ATP6AP2 SET USP19 PDE6D AHR MAP2K4 UBR1 TUBG1 DENND2A TMEM59 FYN XRCC5 GBE1 IL1R2 FBXL6 MYCBP SUMO4 GFRA4 KIF11 CAMKMT STK3 PTHLH DMWD PRPF8 PATJ ALG10B BMAL2 HSCB PDCD6 LSM6 RPL10 MTMR14 P4HB ARHGAP12 DGAT2 CNDP1 RAB3GAP2 CNOT10 TPRA1 PTGER4 VAMP3 ING1 TSC22D1 NEO1 GOLPH3 TEX15 TIMM10 TYW1B SIRT2 LBR TUBA1C CRELD2 RER1 ARHGEF16 SMARCD2 NIN UGGT1 GUCY2D NUDT5 SLMAP SLC44A1 CDH19 RFK PRAMEF9 ARL5C SLC23A2 MND1 PCBP2 TM2D1 GNA14 NRN1L PRC1 GMCL1 CERS6 ADPRH CDS1 UBAC2 PTBP2 GABRR3 ELAVL2 INS LMAN2 BCAP29 HEY1 ZP1 MRPS28 STYX HSD17B7 CD200 PRAMEF6 KCNN2 YES1 CDS2 RAD1 ACBD7 KLHL12 GLRX5 ZNRD2 ICA1L MEX3C ARF3 PABPN1L NFKBIZ H1-8 TNC AGBL2 TFAM SMC3 PRAMEF2 RRH IDH3A GOLM1 RUFY1 SH3KBP1 NLRP14 CRIP2 UBE2E1 EXOC3 NSF TMED2 AMFR RPS6KA1 CMAS HMOX2 LARP4B ACTB TAF7 UMAD1 CACYBP ARF6 CDO1 YBX1 TRAM1L1 CLSTN1 RPL32 TM7SF3 STX17 HAUS7 SLC41A2 SUSD3 RBM24 CPVL STX6 SIRAL2 BMP15 FBXL20 ERN1 OPA1 CDC50B PTGFRN DPPA5 MCM6 ATP6V1A PALM3 TAPT1 PPP3CA B2M RPL6 IL17F NUP107 FZD7 GSTM3 PRAMEF25 PRAMEF19 FDFT1 DDX19A KGD4 RPL38 CCDC6 PSMC2 PRAMEF15 SEC22B ERP44 PSMC5 UBE2C TNFSF11 STX12 PEG3 GALNT11 RHEB PTGES3 RNF215 COPB1 DTYMK HDLBP MMADHC NAA20 COPS3 OS9 SCFD1 SALL4 NFYB BUB1B-PAK6 PRAMEF11 LACTB ABCF3 G3BP2 PAK1 ARMC8 NUDT9 MOS TPD52L2 CLTRN DIPK1B TMEM237 EVX1 ARL17A RFWD3 GRN ETFB SLC25A17 CCL2 PAICS GSN RBPMS2 TUBB4B TBCA TMEM179 SLC30A5 SAE1 GMCL2 ZDHHC13 PCNT ETNK1 TTC9C IL3 TBK1 GCNT4 KDSR PRKCD CPT2 IQCB1 IGBP1 SDC1 MOSMO PAK3 SERF1A TAF8 NPTN SMAD4 GLMN SEC11C NMD3 RPS17 TLE6 ZP2 DDX6 GPM6A SKI ATL3 RPF2 ASZ1 SLC31A2 CDC37 SERF1B CSTF2 UBQLN2 CNTN1 SUCLA2 PPP1R15B CGN PCBP1 GOLPH3L ACTC1 B3GALNT2 DYNC2LI1 ISCA1 SELENOO PIP4P2 ASTL BNIP3 PXMP2 AKIRIN2 NUDT4 DUSP10 COPS7A PATL2 SNRNP40 MAGI3 IFT25 WRNIP1 ADAM10 TMX3 ARCN1 ASB15 NDUFB3 PLPP1 SPOCK3 MKNK1 RNLS DYNC1I2 DYNLT2B BMPR1A TYW1 RNASE1 ESYT2 RCN2

Column: 41467_2026_77910_MOESM6_ESM.xlsx-Human-The_classfication_of_genes_in_Fig_4f
Genes (1030): LRRTM4 RDH13 GLB1L2 NOMO3 FNBP1 NLRP1 TAF15 TRADD ARHGDIB FOXRED1 PCNT MARS2 NEK9 SMIM12 ALDH1L2 CHTF8 APBA3 RAB33B GTF3C1 CDIPT H1-10 DNHD1 CMTM3 ACP5 CHST10 PPP1R13L EIF2S3B COMTD1 AMN1 TMEM184C P4HA2 GNA13 UBL4A DYNLL2 GGT1 FOSB WIPI1 RETREG2 ACOT1 MCM2 OGFOD1 WRN HNRNPLL HGS TEFM IER3IP1 HOMER3 IQGAP2 UBE2Q1 MATR3 CHTOP GOLIM4 ANKS6 ATP6V0C PBDC1 BAD FTL SRSF12 PES1 MPDZ TCEAL4 TIMM9 SPACA9 ADI1 PPP3CA KBTBD7 DCAF15 BZW1 DNAAF3 TNS3 ALG14 S100A13 CNOT7 SLC12A9 TYW1 DUSP22 S100A10 ZDHHC18 THYN1 HHIP FKBP11 SLC25A23 RRAS BPNT2 SPTLC2 WFDC2 SVEP1 EDIL3 UNKL UBE2T CNNM4 ALDH4A1 PCBP3 BMP3 RAB25 ZNF251 SYDE1 BLVRA KIF2B C4B MRPL12 GXYLT2 PRCP TLCD3A RAB13 RBBP8 URI1 USP20 HSPG2 RNF146 SLC2A1 TRAF6 RPH3AL DTNA H2AC21 NHSL3 NOL9 TMEM165 DCD RAD18 GSTM2 CAT NCAM2 CUL9 PLCH1 VTI1B SNX29 PGRMC1 LDHB ALDH2 LUM IGFBP7 AQP3 PRDX4 TANGO2 NUDT7 PDSS2 SUN2 SDS RAB28 TESK2 TTC4 SMPD4 FBXO40 HTRA3 B3GNT4 MTHFS CSTF3 RMDN2 TTR NXT2 MRPS33 ASB1 COX8A TUBGCP6 DNPH1 TMTC3 GSTO1 DUS3L AAGAB GON4L LONP1 FAM219A DSE PPP4R2 ITPR2 KIAA1143 SERPINA6 EXOSC10 POSTN CAPN5 FN3K ACAN NEDD4 GCA RAMAC ATPAF2 BRIX1 ANKRD13D CYP19A1 ALOX12B FUNDC2 MRTFA VCAM1 ENO2 SKA1 PRSS23 AXL TXNDC15 IL36G COL1A1 KRAS PACS2 CTH PRKCD BRK1 ZNF326 IGFALS RCBTB1 PTGES GPATCH2 NDUFC1 COPS9 CTCF CHIC2 A4GALT PLXNA2 CERS6 DST EHMT2 PHKA2 GDPGP1 SGF29 LRCH3 ARHGAP24 HIPK4 HSPB6 PRMT8 NBN CCDC85C TFRC MAPK14 CADM4 PYCR1 NPTX2 COL6A1 KIF20A SLC4A2 MIS18A MDN1 UBASH3B ZC3HAV1L SLC1A4 POT1 ANKRD46 CEP131 CCDC9 NAPRT PLOD1 CPA1 ACTN3 MGST3 PRPF39 PLOD2 NEO1 SLC33A2 THBS1 GJC1 SELENOP MTA2 SH3BP2 ZWILCH APC VPS9D1 POTEI CMBL ATP5MJ THEMIS2 PRKAR1B PTDSS1 DKC1 CAMK2B CDC45 SH3BP5L CRACD DPP7 H1-2 FMO1 SLC45A3 ARHGDIA EPB41 SNX21 DNAJC8 PTEN RAB11FIP2 TECTA HERC3 TKTL2 GEMIN7 KLHL25 BLOC1S1 MATN3 MRPL57 AP1G2 GPX7 PDK2 TIMM23B STX2 AGL CAMP SPRYD4 MTREX CKAP2 RALGAPB PPP1R1B SLC16A3 SDHAF2 PTGES2 TF CDH26 ANAPC5 TPM2 MTX3 HID1 FOXP2 NARF ATP2A3 ZNF10 PDE2A TTI1 THAP12 TBL2 DIPK2A B4GALT3 RAD23A CYP51A1 RBM44 PTX3 NHEJ1 FAM169A BCL2L10 SETX EP400 RPP30 REEP5 IFITM3 RGS10 TRMT2B PANK3 RIDA NQO2 USP10 HMCN1 BMPR2 ZNHIT3 SZT2 ATG9A SERPINE1 MRPS18A CPSF6 RAB23 STK26 HAUS4 INPP4A ACTN2 TRAPPC6A KRT24 SLC37A4 ACOT11 MCL1 SLC15A1 MOS XPNPEP1 EHD4 SLC25A51 SLC27A4 SCLY NUSAP1 RTP1 LXN ZFP64 USP40 TM4SF1 YIPF6 MYL9 GSDMD WDR36 PGR AIF1L MPP7 MFAP4 SHMT1 OTX2 NXF1 SFR1 PTGR3 ABHD2 MZT2A TP53RK NAV1 TSC22D2 DTX4 ACP6 GNE CRELD1 F9 IGF2R NPRL2 EML3 GRIN2C GALNS CHD4 MPRIP MIB1 GINS3 STUB1 TUBB PCBD1 GRAMD4 CYP11A1 SORD TBCE RRP12 ADGRL2 ANAPC2 RAD51D GOLGA7 REEP6 CEBPZOS HSPA1L MMP14 MORF4L1 CTBS FBXW9 NOTCH1 FAAH MAN2B2 KRT19 HSD3B2 COL4A3 PLBD2 GPN1 RNF135 BLVRB SMARCD2 S100A11 HSBP1 ITPR3 CLSTN3 TNXB ZNRD2 NCOA5 DNAJC16 SNX13 NXPH4 ZRANB2 PCCA SH3BP5 RCN3 TRAPPC5 CDR2 AHNAK MUL1 SCIN TRIT1 DDX59 FASTKD5 RGP1 FERRY3 APH1B MT1H RTTN OR2T6 FSCN1 CPN2 LGALS3BP RAB38 HEATR3 TNIP1 FUBP3 SLC29A4 SARAF RFC5 KRT3 SFXN2 PRKACB SGTB GOSR1 PTRH1 SLC27A1 PPP1R10 NEFL H1-5 MAGOH DPYSL4 ILRUN TFPI TGFBI SPTBN2 SELENOM PLEKHB1 POGLUT1 MAN2A2 TMEM106A LIG4 LIPH PPP2R2D PRSS33 TP53I11 ANK2 PCDH17 PSME2 NEB CAP2 MAP1B CRHR2 KANK2 TTC9 PRKAA2 RAB3IL1 ACOT4 SCAMP4 RNF149 MTA1 PRRC2A F11R HNRNPH2 S100A6 ARVCF SLX9 CAPS ACP3 LAMP2 PRSS56 RAP2C PLEKHF1 DBN1 GSTP1 COMT STARD3 CKMT2 ANP32E DERL2 RPUSD3 INCENP SLC4A11 SUCLG2 MAP4K2 GRIK2 FBXO6 FZD1 LRRC20 JOSD2 STK3 APOBEC3G ENO3 RABGEF1 IL3RA HDAC6 S100A16 NGB TET3 ESRP2 SEC61G TCP11 DNAH7 CHUK ALAD PTGR2 SLC25A31 OAF CCDC90B TSPAN9 SPARC C1RL LMCD1 C11orf68 FAM120C ORC5 TMEM150C TASOR KIF18A TNFAIP6 SMIM8 UGCG RIOK1 TTPAL EPB41L5 NCKAP5L SLC25A42 PPM1N BAZ1B KRT12 ATG101 PNLIPRP1 PKP4 METRN WIPF3 RNF123 OSGEP PORCN ANKRD18A TBC1D24 SMPD1 PCK1 ENPP1 NT5DC1 PAXIP1 GEMIN4 MARF1 TPMT CDH11 NOS1AP FLG TOM1 TBC1D4 HTATIP2 ABHD14A IRAK4 OAS3 ZNF33B SMARCB1 NRIP3 FNTB TAF10 SCFD2 DTD2 WFIKKN2 F3 NAGLU LEFTY2 ZYG11A ADSS1 KIF5C ITGA4 TRRAP DUSP12 NFRKB PUSL1 HMGXB3 ORC3 STARD3NL QPCTL SDHD EFNB2 RRAD SNIP1 RNF212 TPM4 HS2ST1 PRKAB1 CCN1 GTPBP4 TCEA2 DOLK SLC6A13 NOBOX NDUFB1 FAM234B BIN1 HIRIP3 RANBP10 F7 SLC22A4 IP6K1 SIGMAR1 DYM SEMA7A DNAJC5 ZDHHC12 ANXA4 CDH12 STAG1 NMT2 RBP4 MICOS13 MVK DDX46 HMGCS1 XPO6 PPP2R3C CASTOR1 EHD2 PLIN2 MAPK6 DCAF11 CDK5RAP1 SERPINC1 ZSWIM8 NCAPD2 PUF60 NOMO2 TRA2A SH3BGRL FBXL2 KRT80 FADS1 EPHX3 CORO2A CCDC138 MAPK3 ORMDL2 CMTM6 IREB2 GALE APIP TTC21B FKBP10 MRPL48 IMP3 ARSA HHAT IFT54 PI4K2A SANBR EHMT1 DXO AFF1 PKP1 ISYNA1 UNG CNOT9 CREBRF EFR3B NNT CNN1 ARHGEF1 UCK2 MT-CYB SAMD4A PCOLCE2 MTARC2 LSM7 SUPT7L MPST ASGR2 VMA21 MYLK ENTR1 AP1S3 SCD ETNK1 RCOR3 ZEB2 IKBKG SAFB SLC46A3 VSX2 SLC25A24 CRTAP NUP37 RWDD4 GJA1 ITIH2 ST7L METTL8 CHKB DOCK5 CLIC1 NKTR ANXA1 SH2D4A NUBPL TEX30 RASGRF2 TBC1D22A SNX17 CTNNBIP1 CMAS PLTP POLM H3-7 PRODH APOC2 DHRS1 NOTCH2 APOM U2AF1 SENP3 CDH15 NUDT2 CDKAL1 LRIG1 JMJD8 BNC2 MAST3 GPRC5A TP53I3 SKA2 CD163 ALG11 PTPRU GPC6 TMPRSS13 MED17 DAB2IP MSL3 NUMA1 TST TRMT61A GAB1 ARPC1B TUBB3 GSTA4 SACS CYB561D2 ZBTB9 RAPGEF6 NPTX1 PITPNM1 MARCHF8 CKM TRAPPC14 ITIH3 PAM DHX38 NPEPL1 OXCT1 PFKFB3 PRAF2 PLS3 PLXNA3 AHCYL2 GOLM2 SEPTIN3 NDP BOLA3 KIF22 CUX1 DNAAF10 SERPINA3 EBNA1BP2 NDEL1 CD2AP ENDOG LRG1 SEC11C MED16 ANKRD28 ERCC2 PSMB8 IRF3 MARK1 AMZ2 D2HGDH SUCO WAPL ABHD5 LRAT UEVLD SLC7A1 GUCY2C CTSS IFT70A N4BP1 PTPN6 RBP7 ZC3H7A ACACB COPRS DDX39B MSMO1 EPS8 HSD11B1 GAD2 ENPP2 CRYBG3 YIPF2 ZER1 FAM91A1 EDNRA PXMP2 CD63 ACOT8 RBPMS PYGL DHX35 C18orf32 ACSL5 MSI2 ILK RPRD1A COQ2 NCOA2 COL4A1 KIF20B INSR SLC43A3 UBQLN2 TMOD1 APOA2 TMEM68 ACSS2 CHMP2A PRH1 FBXO15 SSU72 ZFTRAF1 GPM6B TMEM222 SERPING1 NAA40 HLTF ASF1B POLA2 PIN4 SIRPA SRPK1 AGT FAM184B MED30 CDYL C5orf34 LMF1 STARD10 TRIM65 SLC35B1 C8G WLS CSTF2T LDAF1 ULK1 GBP1 FITM2 EXOSC5 CLCC1 GATC POLR3G RBM17 HYDIN TRIM68 PRSS1 SREK1 PTBP3 PTCD2 ORM1 ACE LCAT PLXNB2 SLC25A19 USP19 USP46 LRRFIP1 TOR1B SRSF9 TUBB6 PFN3 BOLA1 SMYD3 WDR25 KRT18 DRC3 FCN2 SPRY4 OTUD6B PRKAB2 CNTNAP4 GALNT6 PPWD1 TRIO RCN1 KRT34 CHAF1B NDRG1 SLC47A1 G6PC3 SLC44A1 LEFTY1 JTB KBTBD4 ANKFY1 BLOC1S5 SERPINB9 IFT80 PSMA2 NDUFB4 IFT46 ERGIC1 LPCAT3 CNOT6 OXA1L FAT2 PRPH RNF25 MRPS24 HAPLN1 METRNL HAPLN3 CD46 CLDND1 SEMA3B LAMB2 YIF1A MRPL13 PTGR1 CADPS DDX50 BAG4 ARG1 PPP3R1 TOP1 CAPZA2 MFSD8 MRPL9 LIPE ZBTB10 GTF3C4 TMEM115 ZCCHC2 LRBA RAB44 MTIF2 LIMD2 DCP2 ABR ZFR2 EMC6 FBXO45 POLRMT EBP NECTIN1 PDE5A SCAI SYNPO NSUN6 ESPL1 MRPL3 DCX CDC25B CPNE8 LAS1L RBM22 NDUFB9 UBE4B KATNB1 TMEM252 NIPAL3 FOLR1 LPGAT1 G2E3 PNN ERFE TELO2 CEP78 CDC16 RAP1A DPP10 ACP2 WDR17 PURA
